Paper: PMC12074970
Source: Rummagene, which extracts columns of genes from supplementary tables. Genes are given as human symbols even where the study used another organism, and not in the table's order.

Column: Table1.docx-0-Gene
Genes (8): CCL2 CXCL1 CXCL13 CXCL2 GAPDH IL6 MME TSPAN11

Column: Table3.xlsx-Sheet1-Supplementary_Table_3_Differentially_expressed_genes_between_PIGFs_and_other_GFs_subclusters_log_FC_0_25_p_0_05
Genes (306): ABCA8 ABL2 ACSL4 ACTN1 ADAMTS1 ADIRF ADM AHR AKR1B1 ANTXR1 ANXA1 ANXA2 AP2S1 APCDD1 APOD ARID5B ARL6IP5 ASPN ATF3 BGN BHLHE40 BMP2 BPGM BST2 C11orf96 CALM2 CCDC80 CCL19 CCN1 CCN2 CCN4 CD24 CD44 CD59 CD74 CD82 CD9 CD99 CDKN1A CEBPB CEBPD CFD CHI3L2 CHN1 COL11A1 COL18A1 COL4A1 COL4A2 COL5A2 COL5A3 COL6A1 COL6A3 COL7A1 COMP CPE CRABP1 CRTAC1 CSGALNACT1 CST3 CTSB CTSC CTSH CTSS CXCL1 CXCL13 CXCL14 CXCL2 CXCL3 CXCL6 CYBRD1 CYGB CYP7B1 DDAH2 DDR2 DEPP1 DIO2 DIRAS3 DPT DUSP1 DUSP14 EDNRA EGR1 EMILIN1 EML1 EMP1 EPAS1 ETS1 ETS2 EVA1B F2R F3 FADS1 FAM20A FAM20C FAT4 FBLN1 FCGRT FDCSP FGF7 FILIP1L FMO3 FMOD FRZB FST FTH1 G0S2 GADD45B GAPDH GAS6 GBP1 GEM GGT5 GLIS3 GMFG GNAI1 GPM6B GPNMB GPX1 GRAMD1A GREM1 GSN GUCY1A1 H2AJ HAPLN3 HBB HIF1A HLA-A HLA-B HLA-C HLA-E HLA-F HSPB1 HTRA1 ICAM1 ID3 ID4 IER3 IFI6 IFITM3 IFNGR1 IGFBP2 IGFBP5 IGFBP6 IGFBP7 IL11RA IL1R1 IL24 IL32 IL34 IL6 INHBA IRF1 ITGA8 ITGBL1 ITM2B JUND KDM6B KLF6 KLF9 KRT14 KYNU LAMB1 LAP3 LAPTM4A LBP LEPR LGALS3 LITAF LMNA LMO4 LOXL2 LPAR1 LYST MAFF MAP1B MAP4K4 MAPKAPK2 MASP1 MBD2 MCL1 MDK MFAP4 MIDN MME MT-ND2 MT-ND4 MT1E MT2A MYH9 NAMPT NCOA7 NDRG1 NFKBIA NFKBIZ NR4A3 NRCAM OGN OLFM2 OMD OSBPL8 OSMR PAG1 PAM PAPPA PARP14 PCSK5 PDGFRB PDGFRL PDPN PHC2 PHLDA1 PHLDA2 PIM1 PIM3 PKIG PLAC9 PLXDC1 PNRC1 PRDM1 PRELID1 PRELP PRRX2 PRSS12 PSD3 PSME2 PTGDS PTGS2 PTMA PTN PXDN RAB13 RAB31 RAI14 RARRES2 RCN1 RGS16 RGS3 RHOBTB3 RHOQ RIPOR3 RND3 RORB RPL28 RPL31 RPL7 RRAD RRAS S100A13 S100A8 S100A9 SAT1 SCARA5 SELENOM SELENOP SERPINE1 SERTAD1 SGCB SGIP1 SGK1 SHC1 SLC16A3 SLC2A3 SLC39A14 SLC39A8 SLCO3A1 SLFN5 SLIT3 SOCS3 SOD2 SOD3 SQSTM1 SRP14 STAT1 STAT3 STEAP1 STEAP2 SVIL TAGLN2 TAPBP TCIM TGFB3 THY1 TIMP1 TIMP3 TNC TNFAIP3 TNFRSF12A TNFRSF21 TNIP1 TNS3 TPM1 TPM4 TPT1 TRIB1 TSPAN11 TSPAN9 TWIST1 TXNIP UGCG UNC5B VCAM1 VCAN WFDC2 WNT5A YBX3 ZFP36
